Paper: PMC7320043
Source: Rummagene, which extracts columns of genes from supplementary tables. Genes are given as human symbols even where the study used another organism, and not in the table's order.

Column: 18_2019_Article_3306.nxml--Gene_symbol
Caption: Our data suggest that if Fbxl**1**  Fbxl17 interacting proteinsUAP1UFC1CSNK2BKLHL12RLFC21orf91ACSBG2ETFAMETAP2AKD1SCG5TASP1KLHL7PHF7ZMYM2IDO1PSME4PPP3CBZNF350TGFBISCPEP1FILIP1LACPL2TPP2OLR1USP25FAM190APCCBTMOD1IFT46SRBD1MED14CCDC147HADHCLPXCOG2TMEM126A
Genes (37): ACSBG2 AK9 C21orf91 CCSER1 CFAP58 CLPX COG2 CSNK2B ETFA FILIP1L HADH IDO1 IFT46 KLHL12 KLHL7 MED14 METAP2 OLR1 PCCB PHF7 PPP3CB PSME4 PXYLP1 RLF SCG5 SCPEP1 SRBD1 TASP1 TGFBI TMEM126A TMOD1 TPP2 UAP1 UFC1 USP25 ZMYM2 ZNF350
